Source: Rummagene, which extracts columns of genes from supplementary tables. Genes are given as human symbols even where the study used another organism, and not in the table's order.

Genes (17): BCL10, CD79A, CTSB, HLA-DQB1, HLA-DRB5, HSP90AB1, IFI30, IFNGR2, IL1R1, IL21R, IRF4, LILRA6, MAPK9, NCK1, STAT6, TAPBP, VAV3
Column: genes-11-00615.nxml--Gene
Caption: to find genes that take part in the immune system. Specifically, we listed in **Table 2**  Genes involved in the Immune SystemCorpus callosumTAPBPIRF4CTSBIFI30HSP90AB1HLA-DQB1CD79AHippocampusIL21ROptic chiasmVAV3NCK1STAT6HLA-DRB5IFNGR2BCL10Internal capsuleLILRA6MAPK9IL1R1Frontal CortexNo gene.Parietal Cortex

Paper: PMC7348765
